Paper: PMC5987709
Source: Rummagene, which extracts columns of genes from supplementary tables. Genes are given as human symbols even where the study used another organism, and not in the table's order.

Column: JCB_201612051_TableS1.xlsx-Sheet1-Table_S1_Significantly_identified_proteins_from_MS_measurements_of_EEV_fractions_related_to_Fig_3
Caption: Table S1 (Excel)
Genes (1628): SH3GLB1, CYRIB, SNX12, CAV1, GALC, PRMT1, LRP5, PSMD1, DCTN3, OLFML2B, CALR, NLN, SH3BGRL, PRDX2, RBM8A, PLEKHH2, PLSCR3, CTSD, MMP2, BLMH, TRAPPC3, PRKAR1A, PARVA, CFH, FTO, TRIM16, CD63, POSTN, APEX1, FLNC, CSDE1, MPZL1, IGFBP4, OS9, FIS1, ASAH1, SWAP70, VWA1, DDX17, P4HB, SDC4, GLA, ERO1A, GLTP, TUBB6, TOM1, GART, RTCA, CAPNS1, CIAPIN1, ERH, CMBL, UBA5, ITGA1, PFDN5, ACTR1B, PGAM1, FNBP1L, ITGAV, HNRNPC, GSPT1, DDX6, PPFIBP1, KIF5A, HOMER3, MYG1, CCAR2, CCT8, METTL26, TRIM21, ADK, SLC1A5, PSMB1, ATXN2L, EEF1A2, ATXN2, MAN2B2, PAFAH1B3, AK1, PSME2, SUCLA2, ITGA5, CORO1B, FLNA, KCTD12, ATP5F1B, UAP1, EEF1G, TUBB3, SERPIND1, TP53I3, PRPS1, UCHL3, MTAP, ANGPT2, XPOT, IGF2R, SNCA, DYNC1LI2, COL5A2, PTMS, TUBA4A, SND1, GNA14, WDR77, UPF1, MRC2, PPP3R1, XTBD1, PTMA, UBA1, HNRNPCL2, CD109, HHIP, MYH14, ENG, ABR, PRPF8, RPL11, PGLS, RPS3A, CAST, FLT1, CTTN, PLOD2, RHEB, LMNA, YWHAQ, HSPA2, CCT7, HLA-B, GAPDH, FSTL3, FDPS, NARS1, TAOK3, PDCD4, CTSL, RPS27A, SPTBN1, HPRT1, TXNRD1, GUSB, UGP2, GNB1, YWHAE, BIRC6, NPEPL1, PDLIM4, PGK2, WDR48, PCNP, TGM2, PSMC4, NEU1, PFDN1, PLIN3, HSPA4L, PPP6C, PTPRK, EHD2, TWF2, HSPD1, STX7, NONO, TMEM132A, NDRG4, HCLS1, KHDRBS1, BLVRA, HDGF, NAP1L4, CTSB, THBS4, LRRFIP2, TXNRD2, PTPRD, ECE1, ALDH16A1, UBE2V2, TBCA, PARP1, COL12A1, PITPNC1, ISOC1, KRT6A, COPA, PSMB6, UROD, TARS1, WDR1, WDR5, RPS25, CTSH, FHL2, PYGB, NUTF2, ILK, PLBD2, CD248, IFI35, PSMD14, CDH5, SEPTIN8, DNAJB1, ITGB3, MARCKS, RAB8A, TUBA3C, DUSP23, RAB3D, FAF1, XPNPEP1, TLN1, PPM1A, RPL8, CFL2, PDIA6, PGK1, PPP2R1B, CARM1, HTRA1, RAP1B, BTF3, KRT7, PWP1, KRT1, ACP1, KRT10, ADH5, DENR, EEA1, COPE, HNRNPDL, VTA1, CAPN2, IDH2, PDE2A, TNFAIP2, SFN, STC2, CAPZB, B4GALT5, PRDX6, SRI, MAP2K2, ACAA2, MSN, USO1, KRT17, RPA1, PSMB7, RPL27, MYH10, APRT, HEBP1, COL4A1, LGALS3BP, LPP, MAPK3, C1QTNF1, IDE, FERMT3, TES, PITRM1, EIF5A, TPI1, TJP2, CBX1, P3H1, COTL1, HNRNPA1, FRMD1, HMOX1, MFGE8, HNRNPA3, NAA50, ABCE1, RARRES1, ATP6V1B2, CTSC, AKT3, OXCT1, DCN, SPARC, SEC31A, COPS5, FH, CNDP2, CD81, CSF1, ADAR, SFPQ, LAMA3, BASP1, NES, GLOD4, H1-5, TIMM44, MYL6, NT5E, CLASP2, PAM, MAPK1, MGAT1, C9, EML1, SYNCRIP, DEK, CBR1, MCAM, RPS18, GNB2, COMP, PLAT, YWHAH, UBE2R2, CTSA, INF2, PALM2AKAP2, AK2, MRI1, BABAM1, NUCLEOLIN, GSTM3, EPRS1, SSBP1, HMGCS1, ARF4, GALNS, ESD, RPS4X, LDHB, KRT8, KARS1, SERPINB7, SOD2, DNAJC9, CTNNA1, ECHS1, FASN, RAB35, MARCKSL1, FLOT2, FARSB, HARS1, SBDS, FSTL1, CCT2, TUBA1B, NHLRC2, FTL, ACTR2, EEF1D, SNX6, AKR1A1, TSPAN3, DAB2, PRDX3, EHD4, PDLIM7, PNP, RABEP2, SUB1, PLEC, DERA, GET3, MAP1B, DPYSL3, SRP9, COPS8, RAD23A, PSMC2, PAFAH1B2, DNAJA1, S100A11, INHBB, ARFIP1, GIMAP4, ZNF415, RCN2, GBP1, G6PD, MAP4, VPS4B, RPL30, ATP6V1G1, RPLP2, GLCE, ARRB1, GMPS, LAMB2, GPC1, TPP2, RCC1, HNRNPD, PIR, SCPEP1, NAE1, BPNT2, SERPINF2, PPM1G, PSME3, AKR7A2, PPM1F, EZR, UBE2N, PUF60, HLA-E, LTBP4, TUBB4B, WARS1, AFP, NUDT2, EIF3B, FAT1, ARPC4, TKFC, FAM50A, TRIM25, PSMD5, GLRX3, PPIH, GANAB, FBN2, KRT15, YWHAZ, VEGFC, ARPC2, PTPN23, ZPR1, ACADVL, LOXL3, CD99, CDK5RAP3, USP5, S100A13, ANXA2, HGS, AIMP1, FBLN1, PREP, PFAS, ME1, TSPAN4, GNAQ, CYRIA, KRT18, MAT2A, FUCA2, NAGK, ANKS1A, BMP6, MPST, NIPSNAP3A, NECTIN2, STAP2, AFDN, QSOX2, GIT1, NUP214, HNRNPA2B1, CASP4, BCAS2, LRRFIP1, DYNC1H1, SPP1, CLIC1, VAMP5, PFKL, GPI, SAR1B, LDHA, MANBA, CSTB, YKT6, CFL1, COL4A2, TCP1, UBE2M, SAFB, UBE2Z, GSR, DPP9, XPO7, CS, ARHGEF7, SMS, CCN2, GLUL, PTRHD1, PSMB5, HDLBP, TFPI, LAGE3, RANBP1, HNRNPL, GNPNAT1, IDUA, RAB8B, CCL5, RUVBL1, COPS4, RPL23A, IARS1, APOD, ARF5, UGDH, HSP90B1, CD44, CAPRIN1, SNRPD3, RIPK2, PPP1R12A, ALYREF, BAG6, NUDC, EIF5B, TLL1, TAGLN, EEF2, SERPINE2, NMT2, GCC2, PSMA7, COL8A1, TPM2, CHID1, ACTN4, DIABLO, TRAP1, PFKP, TGFB2, KPNB1, CROCC2, VCL, BUB3, GC, PRDX1, CPQ, APOL2, RPSA, RCN1, CYB5A, EIF6, ACOT7, LTBP3, CDV3, GDF15, VBP1, ANXA1, IDH1, LANCL1, NPLOC4, PDIA4, SERPINB1, PCDHGB6, KRT75, MDH1, DARS1, RPL17, NUDT4, CNPY2, TNFRSF11B, MMRN1, TUBA1A, RPS17, PSMA4, RAB2A, TGFB1, TSG101, DLD, XRCC5, SNF8, CEP290, CTSS, EXT2, TIE1, RNH1, BROX, CAPG, CTBP1, PDCD6, CHORDC1, TNPO3, HSPB1, PCBP2, PABPC3, VPS26B, MPRIP, CNOT1, COMMD7, LASP1, INHBA, RPS21, PYGL, TUFM, MMP14, LRRC59, STAT1, NPEPPS, FXR1, PDIA3, LSM3, RTN4, NSF, CSE1L, C5, PTGES2, G3BP2, SERINC3, PPP1R7, LAMP1, COL11A1, KRT2, ALDH1A1, RAD23B, RAC1, SDCBP, NAA10, TRIOBP, RAB6A, OPTN, RPS8, RBP1, EPB41L2, EIF4A3, MAN2B1, C1QTNF5, COPS7B, ADD3, CALD1, PICALM, CANX, UBA2, ERP44, DIPK2B, MYH11, CLEC11A, PRG4, SETD7, IFI16, CAPZA1, NRP1, PSMD12, LARS1, ANXA11, PODXL, PML, CDH13, NRCAM, DDAH2, CCT6A, DPYSL4, SYNE3, IFT140, HNRNPR, PSME1, KRT5, CNTN1, HPF1, BZW1, EIF4A1, ALDH2, PBDC1, COPZ1, AHNAK, RBMX, LRP6, GOT1, EFEMP1, RPS5, GMFB, PPIE, DNAJC7, SUCLG2, KRT72, DBNL, TIGAR, TRIM28, RBM17, TPP1, DNPEP, SCRN1, NEK9, TXNDC5, ITGA4, YTHDF2, AP1G1, RDX, SOD3, KPNA3, RPS12, EIF3H, ACTN1, ACO2, TTYH3, BTD, PDIA5, STOM, HMOX2, VCP, CAVIN2, MESD, DSTN, CST3, ALDOA, FBLIM1, SORD, LTA4H, MEGF8, ST13, MATR3, GRPEL1, SERPINE1, ANXA4, OAF, BMP1, URI1, FARSA, NAMPT, ANXA5, RRM2B, SIAE, ARHGAP1, PZP, SERPINB6, ERAP1, GALK1, PFDN2, RECQL, KRT6C, UBA6, UBE2V1, TSN, PSMD8, ACBD3, RBBP7, PTGR1, HNRNPF, SEC24D, LSM12, PPP1CB, NAPA, ACAN, EPS15, FABP5, ADSS2, KRT3, SERPINC1, BDH2, COL4A5, PSMD13, TMPO, PDAP1, FERMT2, LUM, RRBP1, STMN1, NIT2, PRKACA, AARS1, MYCBP, AHSA1, FBN1, FN1, KRT76, KRT14, SNCG, CD151, TPT1, PDCD6IP, TGOLN2, CAPZA2, PTPN11, STARD7, CRYZ, LFNG, PPIB, NEXN, TTR, CACYBP, CCN1, PLOD3, PCDH1, BCAP31, NUCB1, CCDC80, KRT19, SDF4, FLRT2, TSKU, TAX1BP3, DKK3, LAMA4, VPS26A, GLB1, PFDN6, ATP6V1E1, GPX4, STAB1, SRM, CAPN1, FEN1, CELF1, FMN2, RRAS, DCHS1, ARPC3, SERPINH1, PRKAR2B, TMOD3, TLN2, MTHFD1, EDF1, COPG1, HSP90AB1, ARHGEF1, SCP2, PGD, OSTF1, MAMDC2, SF3B3, IST1, EMILIN2, AKAP12, ESYT1, HLA-A, SPR, AHSG, RALY, EFTUD2, LGMN, DNASE2, ARFGAP3, NME1, PSMB8, PTX3, DDX1, IARS2, DDX39B, BCAR1, PARK7, COL1A2, KRT6B, B4GALT1, SERBP1, VARS1, HARS2, CCT5, HMCN1, MGAT5, LGALS3, PPA2, ANP32B, PLTP, PAICS, CTNNA2, CCDC124, FKBP10, NUMA1, ITGB1, FKBP3, B2M, ALMS1, GPX1, FLNB, RUVBL2, SERPINB8, IFI30, EIF4G1, TWF1, COL5A3, PSMC6, CAVIN1, ENO1, LY75, DPP4, EFEMP2, PTK7, HSPA8, TKT, UBE2K, MAN2A1, DPP7, QNG1, GOT2, PLOD1, DDI2, POTEI, GMPPB, TTLL12, DTD1, CORO1C, TTC1, TRIP10, CTBS, NUCKS1, ADRM1, PPID, PRMT5, CHMP1A, SF3B2, GATD3, DYNLL1, CUL3, IRGQ, RSU1, C1R, LRP1, PFN1, STX3, SERPINF1, EIF4E, UCHL1, NAGLU, SLC38A2, PPA1, RHOA, DCTN6, MDH2, COPS3, ABLIM1, GNA11, TCEA1, RAN, BRK1, EIF4G3, FLOT1, FKBP4, YARS1, SUMO2, GBP3, ITIH2, TALDO1, GSTP1, EIF3K, SNU13, PDGFD, CALU, FABP4, HADH, TPM3, LOXL2, RBBP4, APOC3, ECH1, EIF4B, EIF3I, DUSP3, COPS6, CLTB, CBX3, NNMT, ALB, TSPAN6, COMMD5, MET, MMRN2, NECAP2, ARFGAP2, CAT, IGFBP7, PRSS23, KRT79, HSPH1, TF, LIMA1, NAPG, PANK4, LRRC57, CELSR3, PCOLCE, BCAT1, LOX, EIF4A2, GLO1, ITIH3, RPS29, SUCLG1, ELOC, SRP68, ENOPH1, IPO5, SARNP, RAB1A, ALDH7A1, PTTG1IP, SRGN, CCDC50, MTDH, PSMC5, ICAM1, PSMB9, PPP4C, EIF3J, RTRAF, AK3, CSTF3, SOD1, CLASP1, RPS11, EPPK1, ZYX, PSAP, CLDN11, VPS29, CTSF, XPO1, LPAR3, RPS15A, DNAJB4, NCAM1, PURB, GSS, RAP1GDS1, NMT1, EMCN, WFS1, MTPN, PSMA3, OTUB1, PAPPA, TRIM47, KRT35, HPCAL1, TM4SF1, SACS, DHX9, SRPX2, VCAN, CIAO1, SCFD1, CX3CL1, FHL1, ETFA, RPS19, SMU1, ACAT2, RRAGC, MRC1, SRPX, GSTK1, APOB, CAP2, THUMPD1, COPB2, LAMB1, ACTN3, IDH3A, BHMT, GRHPR, FSCN1, IPO9, COLGALT1, ARHGDIB, APOL3, DBN1, EIF2S2, IQGAP1, LMNB1, OLA1, AGA, LSM7, CTNNB1, CDC42, VPS45, PPP1R2, FST, RTCB, LSM8, FUBP1, NCKAP1, DCTN2, LYPLA2, PLS3, SDC2, L3HYPDH, SEC23A, PCNA, ZC3H18, EIF3L, TAGLN2, YWHAB, HAPLN3, SLC16A3, TNF, PPP2R1A, CRYZL1, ATP6V1C1, GRN, CCDC25, EIF2S1, DHX15, PSMA2, TST, SKP1, MEGF6, SMCHD1, VPS35, PSMD9, DNM1L, HSPA4, FMNL3, VIM, PSMD6, LTBP1, NUDCD1, VASP, GNPDA1, PCYT2, HMGA1, XRCC6, HSPA1L, NID2, UCHL5, PGP, PRKAR2A, USP14, HNRNPAB, HMGCL, ATP5IF1, ILF2, ILF3, HEXB, PLAA, SGTA, KRT4, BIN1, RRAS2, MVP, PRPF19, RPL5, CD59, PAIP1, NANS, TGM4, ADAMTS7, CHMP4B, ADSL, HNRNPK, ATP6AP2, PCDHGA1, PLAU, EIF4EBP1, PPCS, SPOCK1, CCT4, PRDX5, RPS3, COL3A1, SPOCD1, GSN, RPS16, PSMC1, RPL26, CDC42BPB, CD93, PSMD11, ZNF35, NPC2, PPP5C, ELOB, EEF1E1, RALGAPA1, TOR1B, EML2, FLT4, FUBP3, PECAM1, CD9, MAPK14, DTYMK, PSMA5, ATIC, AP2A1, SUGT1, TPD52L2, PSMB2, MTMR6, AHCY, CASP3, DYNLT1, GNAI2, PSMB3, HIBCH, PTPRB, TPM1, CLTA, TUBB4A, CSPG4, HSPA13, RAB1B, RPA2, APLP2, AP2A2, COL1A1, SPECC1L, HSD17B10, CD82, CLIC4, SEC13, MACF1, PSMF1, RAB5C, DPYSL2, COL7A1, PGGT1B, CSK, GNS, MAN1B1, CUL2, S100A16, PRDX4, GALE, ETF1, ETFB, DAG1, BLVRB, LAMA2, SRP19, BMX, A2M, HSPA9, VCAM1, TSNAX, HNRNPUL2, STX12, SPTAN1, IGFBP3, WDR82, TBC1D13, RAB14, CMPK1, UBE2L3, EMILIN1, PDLIM5, PA2G4, HSPG2, ADAM15, NXN, RPS27L, CRYL1, RAB5B, ESM1, LIMS1, UBE2E1, PXN, PSMA6, TNFSF10, QKI, GNAS, ALAD, RAP2B, COL5A1, GDI2, TUBA1C, GAA, SLC44A2, THBS2, GGH, ARSA, JAG1, FYN, VPS28, DDAH1, TGFBI, PCDHGA11, PCMT1, HRNR, TPM4, MYCT1, SEPTIN11, ZSCAN10, TXN, UBE2J1, LMNB2, CHST15, PKM, HNRNPU, LAMC2, SPAG9, AIFM1, ABI3BP, SEPHS1, DPY30, H1-0, TMSB10, LGALS1, APP, DNM2, CHMP1B, FBLN2, TINAGL1, FAT4, COL14A1, MAPRE2, TBCB, RPL12, GNPTG, UBLCP1, PRCP, AP1B1, CCT3, SNX2, ACE, SIL1, RPS28, NASP, CLN5, PGM5, CCBE1, PALD1, COL6A3, UBA7, NQO1, RPL35A, ATRN, ARPC5, TFRC, CTSZ, CREG1, GMPR2, HEXA, LAMC1, SCARB2, PSMB4, PPP2CB, ITGBL1, PLCB3, C1S, HIP1R, FAM114A1, OLFML3, SNRPD2, GNPDA2, S100A6, KRT13, KTN1, NIBAN2, ERP29, GPS1, SAE1, RCC2, ALDOC, PDCD10, RPS27, SUSD5, PLA2G15, C3, IFNG, ATP6AP1, PRKCSH, APEH, POTEE, PXDN, AKR1C1, ATP6V1A, BTF3L4, GXYLT1, RANBP3, NRP2, DNAJC8, SPARCL1, DDB1, PTPRF, CRMP1, VWF, MAPRE1, RAB7A, GET4, LSM4, SEMA3D, PLEKHB2, FAM3C, PLCG1, SEC24C, STC1, RAI14, ATF6, PTPN1, NAPB, ATG3, EIF2B2, TMTC1, ACP2, NACA, HMGN1, FKBP1A, GFRA1, PPP3CA, CLSTN1, SEMA5A, PGM2L1, NEDD4, DNAJC3, BSG, CPD, KRT16, ITGA3, PTGFRN, RACK1, PMM2, SAR1A, TSPAN7, SH3GL1, ADAM17, PCBP1, AEBP1, RAB10, MAN1A1, CHKB, COL6A2, TFG, ACTR3, CLTC, APPL2, SGSH, RAB18, CLSTN3, CRTAP, EIF2A, PSMC3, CFI, CRIM1, SMYD5, FMOD, ADAMTSL1, RALA, MANF, PSMD4, COPB1, ACAT1, COL18A1, PRXL2B, CCDC57, CNTNAP2, DYNC1I2, THBS1, EEF1B2, RANBP2, RPS14, GMFG, RNPEP, GUK1, CORO7, CAP1, PDCD5, COL6A1, THOP1, DECR1, PAK2, LDLR, PFKM, RO60, PPP1R2B, AP2B1, NUDT21, AGRN, FKBP9, CHCHD4, LTF, UBR4, CDC37, HNRNPM, ARHGAP17, RPL22, LAMA5, NID1, DNAJB11, VAT1, GBA1, H2AX, NPM1, SNRPA, PCDHGA12, ACLY, NTN4, UBQLN2, CNN2, EIF3F, PTK2, SNX1, PSMA1, ISG15, KPNA4, ARFIP2, KRT9, KRT20, PDLIM1, COLEC10, U2AF2, ALDH9A1, PPIA, TTN, PSMD10, ALCAM, MMP1, RMDN1, LTBP2, YWHAG, GLG1, TYMP, KLC1, EIF4H, PSPC1, SERPINB9, MAT2B, H3-3A, PFDN4, RELN, ARHGDIA, BANF1, ATXN10, LAP3, SNX3, GBE1, SEPTIN9, SUPT16H, NEFL, AP1M1, ETHE1, GLUD1, CAB39, MYH9, PTPRS, AP2M1, HLA-C, GOLM1, RPS20, PAPLN, PHPT1, H4C1, COPS7A, RANGAP1, MAP2K1, POLE3, PPP4R2, HSP90AA1, ARIH2, EHD3, ATP1B3, SEPTIN7, ADAM10, COL2A1, RPS7, PACSIN2, CLU, NME2, EIF3E, GDI1, PSMD3, SEC22B, LYPLA1, ACTR1A, RAB3B, PGM3, PTBP1, SIRT2, PAFAH1B1, SUMO1, CCL2, KCTD8, CARS1, GNG12, ARCN1, NUDT5, PEA15, QSOX1, RWDD1, F5, STRAP, TUBB, PRPH, TNC, MBTPS1, AIP, HIBADH, HK1, ISG20, PPP2R2A, TIMP2, RABGGTA, CALM1, PRRC1, NUCB2, STIP1, CNN3, GSTO1, PPT1, PTPRG, CRIP2, APOE, NFU1, FTH1, ARPC1B, AKR1B1, POTEF, LONP1, EHBP1, RPS13, TIPRL, MVD, API5, TJP1, PSMB10, UBA3, TXNL1, HSPA5, RARS1, MMP10, NSFL1C, GFAP, ANPEP, WASF2, GALNT2, HYOU1, PDXK, RPS15, PLPBP, TIMP1, BGN, HSPE1, RPS10, PEPD, LIMCH1, COL11A2, RPL10A
